Paper: PMC12734000
Source: Rummagene, which extracts columns of genes from supplementary tables. Genes are given as human symbols even where the study used another organism, and not in the table's order.

Column: ijms-26-12191.nxml-Table_1-Symbol
Genes (22): PTGS1, PTGFR, PTGER2, PLA2G4A, PTGDS, PTGES, PTGS2, PTGDR2, TBXA2R, HPGD, PTGIR, PTGER3, PTGIS, PTGER4, HPGDS, AKR1B1, PTGDR, PTGES3, TBXAS1, PTGER1, PTGES2, AKR1C3
